Paper: PMC9013654 (part 8 of 10)
Source: Rummagene, which extracts columns of genes from supplementary tables. Genes are given as human symbols even where the study used another organism, and not in the table's order.

Column: mmc5.xlsx-38-gene
Caption: Supplementary data 5Datasets of 47 major cell types identified
Genes (1193): A1BG, AAK1, ABHD15, ABI2, ABI3, ABLIM1, ACADVL, ACAP1, ACTB, ACTN1, ACTN4, ACTR3, ADA, ADAM19, ADAM8, ADD1, ADD3, ADGRG1, ADGRG5, ADI1, AEBP1, AFF3, AGTRAP, AHCY, AHI1, AHNAK, AKAP9, AKR1B1, ALCAM, ALDH2, ALDOA, ALG2, ALOX5AP, ANAPC11, ANKRD12, ANKRD44, ANTXR2, ANXA1, ANXA2, ANXA5, ANXA6, AOAH, AP3S1, APEX1, APLP2, APMAP, APOBEC3G, APOL6, APP, AQP3, ARHGAP17, ARHGAP27, ARHGAP31, ARHGDIB, ARHGEF1, ARHGEF3, ARHGEF7, ARID3A, ARID5B, ARL6IP1, ARL6IP5, ARMH1, ARRB2, ASAH1, ASIP, ASPH, ATAD2B, ATF5, ATG101, ATM, ATOSA, ATP13A1, ATP13A2, ATP2A3, ATP2B1, ATP5F1A, ATP5F1B, ATP5F1E, ATP5MC3, ATP5MF, ATP5MK, ATP6V0B, AZIN2, B2M, B4GALT1, BAG1, BAZ2B, BBLN, BCL11A, BCL11B, BCL2A1, BCL7A, BDP1, BEX4, BIN2, BLNK, BLTP2, BLVRA, BNIP3L, BRD2, BRK1, BTAF1, BTG1, BTG2, BTK, BTN3A2, C12orf75, C19orf38, C1orf21, C5AR1, CA5B, CALM1, CALM2, CALM3, CAMK4, CANX, CAPG, CAPN15, CAPN2, CAPRIN1, CAPZB, CARD11, CARD16, CASP1, CASP4, CASP8, CAST, CAT, CBFA2T3, CBX4, CBX6, CCDC183, CCDC186, CCDC50, CCDC69, CCDC88A, CCDC88C, CCL3, CCL4, CCL5, CCND3, CCNL1, CCPG1, CCR2, CCR7, CCS, CD14, CD164, CD2, CD247, CD27, CD28, CD2AP, CD36, CD3D, CD3E, CD3G, CD4, CD44, CD48, CD5, CD52, CD55, CD6, CD68, CD69, CD7, CD74, CD79A, CD79B, CD83, CD8A, CD8B, CD96, CDC25B, CDC42, CDC42EP3, CDC42SE1, CDCA7L, CDK2AP2, CDKN1B, CDKN2D, CDYL, CEBPB, CEBPD, CEMIP2, CEP78, CERS6, CFAP119, CFD, CFP, CHAF1A, CHAMP1, CHCHD2, CHD9, CHMP4B, CIAO2A, CIAO2B, CIB1, CIB2, CIITA, CLASP2, CLCN5, CLEC12A, CLEC2B, CLEC2D, CLEC4C, CLEC7A, CLIC3, CLINT1, CLN8, CLTC, CMC1, CNBP, CNDP2, CNN2, CNP, CNPY3, COBLL1, COG3, COMMD3, COMMD6, COMT, CORO1C, COTL1, COX7A2L, CPNE3, CREB3L2, CRYBG3, CRYM, CSF2RA, CSF2RB, CSF3R, CSRP1, CST3, CST7, CSTA, CSTB, CTNS, CTSA, CTSB, CTSC, CTSD, CTSH, CTSW, CTSZ, CUTA, CUX1, CUX2, CXCR3, CXCR4, CXXC5, CYB561A3, CYBA, CYBB, CYP2U1, CYP46A1, CYSTM1, CYTH4, CYTIP, CYYR1, DAB2, DAPK1, DBI, DBNL, DCK, DCPS, DDAH2, DDB1, DDIT3, DDX17, DENND2D, DERL3, DGKZ, DHRS7, DHTKD1, DMXL1, DNAJB1, DNAJB9, DNAJC4, DNAJC7, DNASE1L3, DNM2, DOK2, DPP7, DPYD, DSTN, DTD1, DUSP1, DUSP2, DUSP5, DUSP6, DYNLT1, EDRF1, EFHD2, EGLN3, EIF2AK4, EIF4A3, EIF4EBP3, EIF4ENIF1, ELF1, ELL, EMP3, ENTPD4, EPB41, EPHA2, EPHB1, ERCC1, ERGIC3, ERH, ERN1, ERO1B, ERP29, ESD, ETS1, ETV6, EVL, EWSR1, FAABTP, FAAH, FABP5, FAM107B, FBRS, FCER1A, FCER1G, FCGR3A, FCGRT, FCHSD2, FCMR, FCN1, FCRL6, FES, FEZ2, FGD2, FGFBP2, FGL2, FGR, FHIP1A, FKBP2, FLI1, FLNA, FLNB, FLOT2, FLT3, FLT3LG, FMNL3, FOS, FOSL2, FOXN3, FPR1, FUT7, FXYD5, FYB1, FYN, FZD3, G6PC3, GAB1, GABARAP, GABARAPL1, GADD45B, GALNT2, GAPDH, GAPT, GAS6, GATA3, GBP2, GBP4, GBP5, GGA2, GIMAP1, GIMAP2, GIMAP4, GIMAP7, GLCE, GLIPR1, GLIPR2, GLO1, GLTP, GMFG, GNA15, GNAS, GNB1, GNG2, GNG5, GNG7, GNL3, GNLY, GOLGA7, GORASP2, GPAA1, GPM6B, GPR183, GPR65, GPRIN3, GRAMD1B, GRAP2, GRINA, GRN, GRSF1, GSAP, GSN, GSTK1, GTF2I, GYPC, GZMA, GZMB, GZMH, GZMM, H1-10, H1-4, H2AC19, H2AC6, H2BC12, H2BC21, HACD4, HCK, HCST, HDAC2, HDAC9, HERPUD1, HERPUD2, HIF1A, HIGD1A, HINT1, HIP1, HIVEP1, HLA-A, HLA-C, HLA-DMA, HLA-DMB, HLA-DOA, HLA-DPA1, HLA-DPB1, HLA-DQA1, HLA-DQB1, HLA-DRA, HLA-DRB1, HLA-DRB5, HLA-E, HLA-F, HM13, HMGA1, HMGB2, HMGN1, HMGN3, HMOX2, HNRNPA3, HNRNPD, HOPX, HS3ST3B1, HSD17B4, HSP90B1, HSPA8, HTATIP2, HYOU1, ICAM1, ICAM2, ICAM3, ID2, IDH3A, IER2, IER3, IFI30, IFI6, IFIT2, IFITM1, IFITM2, IFITM3, IGFBP3, IGFBP7, IGFLR1, IKZF3, IL18R1, IL2RB, IL2RG, IL32, IL3RA, IL7R, IMPDH1, INPP4B, INSIG1, IRF1, IRF2BP2, IRF2BPL, IRF4, IRF7, IRF8, ISCA1, ISG15, ISG20, ITCH, ITGAE, ITGAL, ITGAM, ITGAX, ITGB1, ITGB2, ITGB7, ITK, ITM2A, ITM2B, ITM2C, ITPR2, IVD, JAK3, JAML, JCHAIN, JMJD1C, JPT1, JUN, JUNB, JUND, KCNA3, KCNK17, KCTD5, KIF2A, KIF5B, KLF12, KLF2, KLF3, KLRB1, KLRD1, KLRF1, KLRG1, KPNA6, KRR1, KRT5, KRTCAP2, KTN1, LAIR1, LAIR2, LAMP5, LAMTOR5, LAP3, LAPTM4A, LAPTM5, LAT, LAT2, LBH, LCK, LCP2, LDLRAD4, LDLRAP1, LEF1, LEPROTL1, LGALS1, LGALS2, LGALS3, LGMN, LHFPL2, LILRA4, LILRB1, LILRB4, LIMD2, LIME1, LIMS1, LITAF, LMAN1, LRRC26, LRRC36, LRRK1, LSM5, LTB, LTK, LTV1, LUC7L3, LY6E, LY86, LYAR, LYN, LYST, LYZ, MACROH2A1, MAD2L2, MAFB, MAGED1, MAL, MAN2B1, MANF, MAP1A, MAP2K6, MAP3K14, MAP3K2, MAP3K8, MAP4K1, MAP4K4, MAPKAPK2, MAPKAPK3, MAST3, MATK, MAX, MCM5, MCOLN2, MCTP2, MDFIC, MDM4, MDN1, MED12L, MEF2C, MEF2D, METTL9, MFNG, MFSD12, MGAT1, MGST2, MICAL1, MIDEAS, MIF4GD, MIIP, MILR1, MIS18BP1, MKRN1, MLEC, MLF2, MNDA, MOB1A, MOB1B, MPEG1, MPIG6B, MPZL1, MRPL36, MS4A6A, MS4A7, MSN, MT-ATP6, MT-CO3, MT-CYB, MT-ND3, MT-ND6, MT1X, MT2A, MTDH, MTFP1, MTMR1, MX1, MYBL2, MYCBP, MYCL, MYDGF, MYH9, MYL6B, MYO15B, MYO1E, MYO1F, MYO1G, MYO9A, MZB1, N4BP2, N4BP2L1, NADK, NAGA, NAGK, NAMPT, NAPA, NBDY, NBPF10, NBPF14, NBPF26, NCF1, NCF2, NCOR2, NCR3, NDFIP1, NDRG1, NDUFC2, NDUFV2, NEK8, NELL2, NFATC2IP, NFKBIA, NFX1, NGLY1, NHERF1, NHP2, NIBAN3, NIN, NINJ1, NKG7, NLRP1, NME2, NME4, NOP53, NOP56, NOPCHAP1, NOSIP, NOTCH4, NPC1, NPC2, NR3C1, NR4A2, NRDC, NREP, NRGN, NRP1, NSUN2, NT5C3A, NUCB1, NUCB2, NUDT1, NUDT17, NUDT22, NUS1, ODC1, OFD1, OGT, OPN3, OPTN, OS9, OSTC, OTULINL, OXNAD1, P2RX1, P2RY14, P2RY6, P2RY8, P3H2, P4HB, PACSIN1, PAIP1, PALD1, PARK7, PARP10, PARP8, PARVB, PARVG, PATL2, PAXX, PBXIP1, PCM1, PCSK7, PDE3B, PDE4D, PDIA3, PDIA4, PDIA6, PDPK1, PEBP1, PELI1, PFDN2, PFKFB2, PGLS, PHACTR1, PHB1, PHEX, PHF1, PHPT1, PI4KA, PI4KB, PIK3AP1, PIK3IP1, PIK3R1, PILRA, PIM1, PITPNC1, PKM, PLAAT3, PLAAT4, PLAC8, PLBD1, PLD4, PLEK, PLEKHD1, PLIN2, PLIN3, PLP2, PLSCR3, PLVAP, PLXNA4, PLXNB2, PNISR, PNN, PNOC, POLB, POLG, POMP, PPDPF, PPIA, PPIB, PPM1G, PPM1J, PPM1K, PPP1CC, PPP1R14A, PPP1R14B, PPP1R15A, PPP1R18, PPP2R5C, PPP6R1, PPT1, PRDM1, PRDX2, PRDX3, PRDX6, PRF1, PRKCB, PRKCD, PRKCH, PRKRA, PRMT2, PRMT2IP, PROC, PRSS23, PRXL2A, PSAP, PSIP1, PSMA3, PSMA6, PSMB9, PSTPIP1, PTCRA, PTGDS, PTGER2, PTGER4, PTMS, PTPN4, PTPRC, PTPRCAP, PTPRE, PTPRS, PTRHD1, PXN, PYCARD, PYHIN1, QDPR, R3HDM4, RAB11FIP1, RAB24, RAB27A, RAB29, RAB37, RABGAP1L, RAC1, RAP1B, RAP1GDS1, RASA3, RASA4, RASD1, RASSF2, RBBP4, RBIS, RBL2, RBM47, RBM6, RCAN3, RCC1, RELL1, RELT, REPIN1, RERE, RGS1, RGS2, RHEX, RHOB, RHOG, RHOH, RIN3, RIPOR1, RIPOR2, RMC1, RNASE6, RNASET2, RNF130, RNF149, RNF5, ROMO1, RORA, RPL22L1, RPL23, RPL30, RPL36, RPL38, RPL8, RPLP0, RPN1, RPN2, RPP21, RPS11, RPS2, RPS27, RPS3, RPS4Y1, RPS6KA2, RPS6KA4, RRBP1, RREB1, RUBCN, RUBCNL, RUNX2, RUNX3, S100A10, S100A11, S100A12, S100A4, S100A6, S100A8, S100A9, S1PR1, S1PR5, SAMD3, SAMHD1, SAMSN1, SARAF, SAT1, SCAF11, SCAMP4, SCAMP5, SCARB1, SCARB2, SCML4, SCN9A, SCRN1, SCT, SDCBP, SDHAF3, SDR39U1, SEC11C, SEC13, SEC16A, SEC31A, SEC61A1, SEC61B, SEC61G, SEC63, SEL1L3, SELENOF, SELENOH, SELENOM, SELENOS, SELENOW, SELL, SEMA7A, SEPTIN7, SEPTIN9, SERPINA1, SERPINB1, SERPINB6, SERPINF1, SERPING1, SERTAD2, SET, SETBP1, SETD7, SFPQ, SFT2D1, SFT2D2, SGK1, SH2B3, SH2D2A, SH2D3C, SH3BGRL3, SH3BP4, SH3TC1, SHD, SHFL, SHISA5, SHKBP1, SHTN1, SIDT1, SIGIRR, SINHCAF, SIRPB1, SIVA1, SKAP1, SKAP2, SLA, SLAMF7, SLC11A1, SLC12A3, SLC15A4, SLC1A5, SLC20A1, SLC25A5, SLC2A1, SLC2A3, SLC38A1, SLC38A2, SLC39A6, SLC7A11, SLC7A5, SLC7A6, SLC7A7, SLC9A7, SLFN5, SMARCB1, SMC6, SMCHD1, SMG7, SMIM14, SMIM3, SMIM5, SMPD3, SND1, SNRNP25, SNRPE, SNRPN, SNX18, SNX3, SNX9, SOD2, SOX4, SP100, SP140, SP140L, SPCS1, SPCS2, SPCS3, SPI1, SPIB, SPINT2, SPNS3, SPOCK2, SPON2, SQSTM1, SRP14, SRPK2, SRRM2, SSR1, SSR3, SSR4, ST14, ST3GAL2, ST3GAL4, ST6GALNAC4, STAT4, STK4, STMN1, STOM, STRBP, STT3A, STX11, STX18, STX7, SUB1, SULF2, SUMO3, SUN2, SUPT5H, SUSD1, SVIP, SYK, SYNE1, SYNE2, SYNGR2, SYTL1, SYTL3, TACC1, TAGAP, TAGLN2, TATDN3, TAX1BP3, TBC1D10A, TBC1D10C, TBC1D4, TBC1D8, TBC1D9B, TC2N, TCF3, TCF4, TCF7, TCL1A, TENT5C, TERF2IP, TES, TESC, TEX2, TGFBI, TGFBR2, TGFBR3, THBD, THEMIS, THEMIS2, TIFAB, TIMM13, TIMP1, TLE5, TLR7, TLR9, TM9SF2, TMBIM1, TMC6, TMC8, TMED10, TMED2, TMED9, TMEM107, TMEM109, TMEM123, TMEM14B, TMEM14C, TMEM154, TMEM170B, TMEM176B, TMEM258, TMEM71, TMEM8B, TMIGD2, TMSB10, TMSB4X, TMX1, TNFAIP2, TNFAIP3, TNFAIP8, TNFRSF14, TNFRSF1B, TNFRSF21, TNIK, TNNI2, TOB1, TOX2, TP53I11, TP53I13, TPI1, TPM2, TPP1, TRA2B, TRABD, TRAF3IP3, TRAF4, TRAM1, TRAPPC5, TRAT1, TRIM22, TRIM44, TRIM8, TSC22D3, TSPAN13, TSPAN14, TSPAN3, TSPO, TSPYL2, TSR2, TTC24, TTC38, TUBA1A, TUBA1B, TUBA4A, TUBB6, TXK, TXN, TXNIP, U2AF1L4, UBC, UBE2E2, UBE2J1, UBL7, UBXN11, UBXN4, UCK2, UCP2, UFL1, UGCG, ULK1, UNC119, UNC93B1, UPP1, USF2, USP24, USP3, UVRAG, VAMP5, VAMP8, VASP, VCAN, VEGFB, VIPR2, VPS28, VPS36, VPS37B, VSIR, WDFY2, WDFY4, WDR74, WIPF1, XAF1, XBP1, YLPM1, YPEL5, YWHAQ, ZAP70, ZBTB18, ZBTB38, ZDHHC17, ZDHHC4, ZFAT, ZFP36L1, ZFP36L2, ZMIZ2, ZMYM2, ZNF580, ZNF706, ZNF789, ZNF791, ZYX

Column: mmc5.xlsx-39-gene
Caption: Supplementary data 5Datasets of 47 major cell types identified
Genes (353): AAK1, ABHD17A, ABT1, ACAP1, ACTB, ACTG1, ADGRG1, AGTRAP, AIF1, ALDH2, ALOX5AP, ANXA2, ANXA5, ANXA6, AP1S2, APEX1, APMAP, APOBEC3G, AREG, ARF5, ARHGEF1, ARL6IP5, ARLN, ARPC1B, ARPC5L, ATG3, ATP5F1A, ATP5F1B, ATP5F1C, ATP5PB, B2M, B4GALT1, BCL11B, BIN2, BSG, BTG1, BTN3A2, C12orf57, C12orf75, C1orf162, C5AR1, CALM1, CALM3, CANX, CAPG, CAST, CCDC88A, CCL3, CCL4, CCL5, CCND3, CCR7, CD14, CD1C, CD2, CD247, CD27, CD3D, CD3E, CD3G, CD5, CD52, CD55, CD6, CD69, CD7, CD74, CD79B, CD83, CD86, CD8A, CD8B, CD99, CDC25B, CDKN1A, CEP78, CFP, CHD1, CHST12, CIRBP, CLEC10A, CLEC2D, CLIC3, CMC1, CMTM6, COTL1, CPNE3, CPVL, CST3, CST7, CSTA, CSTB, CTSW, CUTA, CX3CR1, DDX21, DECR1, DNAJC15, DNAJC19, DOCK8, DSTN, DUSP2, EIF4A2, ELMO1, ETS1, EVI2B, EVL, FABP5, FAM32A, FCER1A, FCER1G, FCGR3A, FCMR, FGFBP2, FKBP11, FLI1, FLT3LG, FOS, FOSB, FTH1, FYB1, GABARAP, GABARAPL1, GADD45B, GAPDH, GATA3, GIMAP4, GIMAP7, GNG2, GNG5, GNLY, GOLGA7, GRAP2, GRN, GSN, GSTP1, GUK1, GZMA, GZMB, GZMH, GZMM, H2AC19, H2AC6, HADHA, HCST, HDDC2, HERPUD1, HIF1A, HLA-A, HLA-B, HLA-C, HLA-DMA, HLA-DMB, HLA-DPA1, HLA-DPB1, HLA-DQA1, HLA-DQB1, HLA-DRA, HLA-DRB1, HLA-DRB5, HLA-E, HMGN1, HNRNPA0, HOPX, HSPA1B, IER2, IFI30, IFITM1, IFITM2, IL2RB, IL32, IL7R, IRF1, ITM2A, JUN, KDM6B, KLF10, KLF2, KLRB1, KLRD1, KLRF1, KLRG1, LAIR2, LAT, LCK, LDHA, LEPROTL1, LGALS1, LGALS2, LIME1, LITAF, LRP10, LTB, LY86, LYAR, LYZ, MAGED2, MARCKSL1, MAX, MED10, MLLT6, MNDA, MOB1A, MS4A6A, MT-ND5, MYO1G, NCOA3, NCOR2, NCR3, NFATC2, NFKBIA, NHERF1, NKG7, NOSIP, NR4A1, NRGN, NT5C3A, NUCKS1, OPTN, OS9, OXNAD1, P2RY8, PAK1, PAK2, PAXX, PBXIP1, PDCD4, PEA15, PHACTR1, PIM1, PIM2, PITPNC1, PKM, PLAAT3, PLAAT4, PLEKHA1, PPBP, PPP2R5C, PRDX2, PRELID1, PRF1, PRKCH, PRSS23, PSAP, PTGER2, PTPRCAP, RAB29, RAB31, RAB37, RABAC1, RAC2, RAP1B, RASSF1, RBM23, RCSD1, RGS1, RILPL2, RIPOR2, RNASE6, RNF145, RNF167, RNF213, RPL21, RPL3, RPL41, RPS12, RPS21, RPS25, RPS27, RPS29, RPS3, RUNX3, S100A10, S100A12, S100A8, S100A9, S1PR5, SAMD3, SAMHD1, SEC62, SELPLG, SEPTIN1, SEPTIN7, SF3A2, SFT2D2, SH2D2A, SKAP1, SLA2, SLC25A3, SLC44A2, SLFN5, SNRPN, SOD1, SORL1, SPI1, SPOCK2, SPON2, SRSF10, SSR1, ST3GAL1, STAT4, STK17A, STK17B, SUN2, SYNE1, SYNE2, TAF7, TAGLN2, TBC1D10C, TC2N, TCF7, TFDP2, TGFBR3, TGOLN2, TLE5, TM9SF2, TMA7, TMC6, TMC8, TMEM14C, TMEM160, TMEM50A, TMSB10, TNFAIP3, TNIK, TOB1, TOMM7, TPI1, TPP1, TPST2, TSC22D3, TSC22D4, TSPAN14, TSTD1, TTC38, TUBA1A, TUBA1B, TUBA4A, TXK, TXN, TXNIP, UBB, UBE2B, VAMP2, VAMP8, VDAC1, VIM, WBP2, WIPF1, XBP1, ZAP70, ZFP36, ZFP36L2

Column: mmc5.xlsx-40-gene
Caption: Supplementary data 5Datasets of 47 major cell types identified
Genes (774): AAK1, ABLIM1, ACAP1, ACTB, ACTN1, ADAM8, ADGRE5, ADGRG1, AFF4, AGTRAP, AHNAK, AIF1, AIP, AKAP13, AKNA, ALDH2, ALOX5, ALOX5AP, ANAPC16, ANKRD44, ANXA1, ANXA11, AOAH, APBB1IP, APMAP, APRT, AQP3, ARF6, ARHGAP4, ARHGAP45, ARHGAP9, ARHGDIB, ARHGEF1, ARHGEF3, ARID4B, ARID5A, ARL4C, ARL6IP5, ARPC1B, ARPC2, ARPC3, ARPC4, ARRB2, ASAH1, ATF5, ATM, ATP1A1, ATP5F1A, ATP5F1E, ATP6V0C, ATP6V0E1, ATP6V1G1, B2M, BAG6, BANF1, BAZ1A, BBLN, BCAP31, BCL11B, BCL2A1, BFAR, BHLHE40, BIN1, BIN2, BLOC1S1, BNIP3L, BORCS7, BTG1, BZW1, C11orf21, C12orf57, C1QBP, C1orf162, C5AR1, CALHM6, CALM1, CALR, CAMLG, CAP1, CAPZA2, CAPZB, CASP1, CASP4, CASP8, CAST, CAT, CBLB, CCL3, CCL4, CCL5, CCND3, CCNDBP1, CCNI, CCR7, CCSER2, CCT2, CD14, CD2, CD247, CD27, CD300A, CD37, CD38, CD3D, CD3E, CD3G, CD44, CD52, CD59, CD6, CD63, CD69, CD7, CD74, CD79A, CD8A, CD8B, CD96, CD99, CDC42SE1, CDK13, CDKN1A, CDKN2D, CEBPB, CEBPD, CELF1, CELF2, CFD, CFL1, CFP, CHCHD2, CHIC2, CIB1, CIRBP, CKLF, CLEC2B, CLEC2D, CLIC3, CMC1, CMIP, CMTM3, CMTM6, CNBP, CNOT6L, CNOT7, CNPY3, COMMD2, COMMD6, COPZ1, COTL1, CPQ, CREBRF, CRELD2, CREM, CRYBG1, CSRNP1, CST7, CSTA, CTSA, CTSC, CTSS, CTSW, CXCR4, CYB5R3, CYBB, CYFIP2, CYRIB, CYTH1, DAZAP2, DDIT4, DDX39B, DECR1, DEK, DENND2D, DERL3, DGKZ, DHRS7, DIP2A, DNAJB11, DNAJB6, DNTTIP2, DOCK10, DOK2, DRAP1, DUSP1, DUSP2, DUSP6, DYNLT1, EAF2, EEF1A1, EEF1D, EFHD2, EIF1, EIF3F, EIF4A2, ELF1, ELL2, ELOVL5, EMC7, EMD, EML4, EMP3, EPB41, EPC1, ERLEC1, ETS1, EVL, FAM107B, FAU, FBXW5, FCER1G, FCGR3A, FCGRT, FCMR, FCRL6, FDX1, FERMT3, FGFBP2, FGL2, FGR, FKBP11, FKBP5, FKBP8, FLNA, FLT3LG, FMNL1, FNBP4, FOXN3, FOXP1, FTH1, FUS, FXYD5, FYB1, FYN, G3BP2, G6PD, GABARAP, GAPDH, GATA3, GDI1, GIMAP1, GIMAP4, GIMAP7, GLIPR2, GLUL, GMFG, GNAI2, GNB2, GNG2, GNG7, GNLY, GPR65, GPSM3, GPX4, GRAP2, GSTK1, GZMA, GZMB, GZMH, GZMM, H2AC19, H2AZ1, H3-3A, H3-3B, H4C3, HCST, HDLBP, HERPUD1, HK1, HLA-A, HLA-B, HLA-C, HLA-DMA, HLA-DMB, HLA-DPA1, HLA-DPB1, HLA-DQA1, HLA-DRA, HLA-DRB1, HLA-DRB5, HLA-E, HLA-F, HM13, HNRNPA0, HNRNPDL, HNRNPK, HOOK3, HOPX, HP1BP3, HSD17B11, HSP90AA1, HSP90B1, HSPA5, HSPB1, HYOU1, ICAM3, ID2, IER2, IFI30, IFI6, IFITM1, IFITM2, IFITM3, IFNGR1, IGLL5, IL10RA, IL17RA, IL27RA, IL2RB, IL32, IL7R, IQGAP1, IRF1, IRF4, ISG20, ITGAL, ITGAM, ITGB2, ITK, ITM2B, ITM2C, JAK1, JAML, JCHAIN, JMJD1C, JMJD6, JUN, JUNB, JUND, KANSL1, KDELR2, KLF2, KLF3, KLF6, KLRB1, KLRD1, KLRF1, KLRG1, KMT2E, KRAS, KRTCAP2, KTN1, LAMP1, LAMTOR4, LAPTM5, LAT, LBH, LCK, LCP1, LCP2, LDHA, LENG8, LEPROT, LEPROTL1, LGALS2, LIMS1, LIPA, LITAF, LMAN1, LPP, LRRFIP1, LST1, LTB, LUC7L3, LY6E, LY86, LYAR, LYN, LYZ, MACF1, MAFB, MANF, MAP3K2, MAP3K8, MAPK1, MAPRE2, MARCKSL1, MATK, MAX, MBNL1, MBP, MCRIP1, MEAF6, MECP2, MED10, MGAT4A, MIDN, MIEN1, MIF, MLLT6, MPP1, MRFAP1, MS4A6A, MS4A7, MSN, MT-ATP6, MT-ND2, MT-ND3, MT-ND4, MT2A, MTCH1, MTSS1, MYADM, MYDGF, MYH9, MYL12A, MYL12B, MYL6, MYO1F, MYO1G, MZB1, NAAA, NAMPT, NBPF26, NCBP2AS2, NCOA4, NCOR1, NCOR2, NCR3, NDUFV2, NEMF, NFATC2, NFATC3, NFKBIA, NFKBIZ, NINJ1, NIPBL, NKG7, NLRC3, NLRC5, NME2, NOP53, NR3C1, NR4A1, NR4A2, NRGN, NT5C3A, NUB1, NUCKS1, OAZ1, OSTC, OSTF1, P2RY8, P4HB, PABPC1, PAG1, PARP8, PARVG, PAXX, PCBP2, PCIF1, PCSK7, PDIA4, PDIA6, PDLIM2, PEBP1, PER1, PFDN5, PFN1, PHF1, PHF20, PICALM, PIK3CD, PIK3IP1, PIK3R1, PILRA, PIN1, PITPNC1, PLAAT4, PLEK, PLEKHB2, PLIN2, PLPP5, PLSCR3, PNRC1, POU2AF1, PPDPF, PPIB, PPIG, PPP1R12A, PPP1R18, PPP2R5C, PQBP1, PRDX4, PREX1, PRF1, PRKAR1A, PRKCB, PRKCH, PRMT2, PRNP, PRPF8, PRR13, PRRC2C, PRSS23, PSIP1, PSMB6, PSMB7, PSMD13, PSMD4, PSMD8, PSTPIP1, PTGDS, PTGER2, PTGER4, PTPN12, PTPN18, PTPN4, PTPN7, PTPRC, PTPRCAP, PXN, PYHIN1, R3HDM4, RAB11A, RAB31, RAB37, RAB5C, RAC1, RAP1A, RAP1B, RAP1GAP2, RASAL3, RASGRP2, RASSF1, RASSF5, RBL2, RBM23, RBMS1, RCSD1, REL, RGS10, RGS2, RHOA, RHOC, RHOF, RHOG, RILPL2, RIN3, RIPOR2, RNASET2, RNF11, RNF125, RNF166, RNF167, RNF19A, RNF213, RNF7, RNPS1, RORA, RPL11, RPL12, RPL13, RPL14, RPL19, RPL21, RPL23A, RPL26, RPL27A, RPL28, RPL3, RPL30, RPL32, RPL34, RPL35A, RPL36, RPL36A, RPL37, RPL37A, RPL38, RPL39, RPL41, RPL6, RPL9, RPLP0, RPLP2, RPN1, RPN2, RPS12, RPS14, RPS19, RPS20, RPS21, RPS23, RPS25, RPS26, RPS27, RPS27A, RPS28, RPS29, RPS3, RPS3A, RPS4Y1, RPS7, RRBP1, RSBN1, RSF1, RSRP1, RSU1, RTN4, RUNX3, S100A10, S100A11, S100A4, S100A6, S100A8, S1PR1, S1PR5, SARAF, SAT1, SBDS, SCAF11, SCML4, SDF2L1, SDF4, SEC11C, SEC61B, SEC61G, SELENOW, SELL, SELPLG, SEPTIN6, SEPTIN7, SERPINA1, SERPINB1, SF1, SF3A1, SH2D2A, SH3BGRL, SH3BGRL3, SH3BP1, SH3KBP1, SHISA5, SIGIRR, SKAP1, SKAP2, SKIL, SLA2, SLAMF7, SLC11A1, SLC2A3, SLC44A2, SLC75A1, SLC7A7, SMARCC2, SNRK, SNRPC, SNRPN, SNX6, SOD1, SON, SORL1, SP110, SPCS1, SPCS2, SPCS3, SPI1, SPOCK2, SPON2, SPSB3, SRGN, SRP14, SRPRB, SRSF5, SRSF7, SSR3, SSR4, STAT3, STAT4, STK10, STK17B, STK4, STMP1, STOM, STT3A, STXBP2, SUB1, SUMO2, SUN2, SVIP, SYNE2, SYNGR1, SYTL3, TADA3, TAF15, TAF7, TAGAP, TALDO1, TBC1D10C, TBCB, TC2N, TCF25, TFDP2, TGFB1, TGFBR3, TIMP1, TLE5, TLN1, TMA7, TMBIM1, TMC8, TMEM123, TMEM219, TMEM258, TMEM50A, TMSB4X, TMT1A, TMX4, TNFAIP3, TNFRSF17, TNFRSF1B, TNRC6B, TOB1, TOMM7, TOR1AIP1, TP53INP1, TPM3, TPST2, TRAPPC2L, TRIM22, TRPC4AP, TSC22D3, TSC22D4, TSEN54, TSPAN14, TSPAN32, TSPO, TTC38, TUBA1A, TUBA1C, TUBA4A, TXK, TXN, TXNDC11, TXNIP, TYROBP, UBA52, UBE2B, UBE2J1, UBXN11, UHMK1, UQCR11, UTRN, VAMP2, VAMP8, VAPA, VASP, VCL, VCP, VDAC1, WAC, WAS, WASF2, WBP2, WDR1, WIPF1, WNK1, WSB1, XAF1, XBP1, YPEL5, YWHAZ, YY1, ZAP70, ZBTB44, ZC3HAV1, ZEB2, ZFP36, ZFP36L1, ZFP36L2, ZNF331, ZNF394, ZNF706, ZYX

Column: mmc5.xlsx-41-gene
Caption: Supplementary data 5Datasets of 47 major cell types identified
Genes (1129): ABCC1, ABHD5, ABI3, ABRACL, ACAA2, ACOX1, ACP1, ADA2, ADAM19, ADAM8, ADGRE2, ADGRE5, ADGRG1, ADGRG3, ADH5, ADISSP, AIF1, AIMP1, AKAP12, AKAP17A, AKR7A2, ALDH2, ALDOA, ALKBH7, ALOX5, ALOX5AP, ANKRD13D, ANKRD28, ANP32B, ANXA5, ANXA6, AOAH, AP1S2, APEX1, APMAP, APOBEC3G, APRT, AQP3, ARAP2, AREG, ARF4, ARF6, ARFGAP3, ARHGAP4, ARHGAP9, ARHGDIA, ARHGDIB, ARHGEF1, ARID4B, ARL4A, ARL5A, ARPC1B, ARPC5L, ASRGL1, ATF7IP2, ATIC, ATP10D, ATP2A3, ATP2B4, ATP5F1A, ATP5F1B, ATP5F1E, ATP5MC1, ATP5MC2, ATP5MC3, ATP5PB, ATP6V0C, ATP6V0E1, ATP6V0E2, ATP6V1G1, AUP1, BACE2, BASP1, BAZ2B, BCKDHA, BCL11B, BCL2, BFAR, BHLHE40, BID, BIN1, BIN2, BIRC2, BIRC3, BLOC1S6, BLVRB, BNIP2, BNIP3L, BRK1, BSG, BTF3, BTF3L4, BTG1, BTK, BUD31, C12orf75, C16orf54, C19orf38, C1D, C1QBP, C1orf21, C5AR1, C5AR2, CA8, CACNG6, CACNG8, CACYBP, CALHM6, CALM3, CALR, CAMK1D, CAMK4, CAP1, CAPN2, CAPNS1, CASP3, CASP8, CAST, CBLB, CCDC107, CCDC12, CCDC85B, CCL4, CCL5, CCNG2, CCNH, CCR1, CCR3, CCR7, CCT3, CCT4, CCT6A, CCT7, CCT8, CD14, CD2, CD200R1, CD247, CD27, CD36, CD37, CD3D, CD3E, CD3G, CD4, CD47, CD48, CD5, CD52, CD55, CD6, CD63, CD68, CD69, CD7, CD74, CD79B, CD83, CD84, CD8A, CD8B, CD9, CD96, CD99, CDC25B, CDC37, CDC42, CDC42EP3, CDC42SE2, CDKN1A, CELF2, CEMIP2, CEP63, CEP85L, CFD, CFP, CHCHD10, CHD2, CHLSN, CHMP3, CHPT1, CHST12, CIAO2A, CIMAP1B, CISH, CKAP4, CKLF, CLC, CLEC2B, CLEC2D, CLEC7A, CLIC3, CLINT1, CLK1, CLNS1A, CMC1, CNIH1, CNN2, COPE, COPS8, COPS9, COX4I1, COX6C, COX7A2L, COX7C, COX8A, CPA3, CPNE3, CPPED1, CPVL, CR1, CRIP1, CRTAP, CSF2RB, CSF3R, CSNK1A1, CST3, CST7, CSTA, CTBP2, CTDSP2, CTNNB1, CTSC, CTSD, CTSH, CTSS, CTSW, CX3CR1, CXCR4, CYBB, CYCS, CYLD, CYTIP, DARS1, DBI, DCK, DCXR, DDIT4, DDOST, DDX39A, DDX3X, DDX5, DDX54, DECR1, DENND2D, DENND3, DGKA, DGKZ, DHPS, DNAJB1, DNAJC1, DNAJC3, DOCK10, DPP7, DPYD, DSTN, DUSP1, DUSP2, DUSP5, DUSP6, DUT, DYM, EDF1, EEF1A1, EEF1B2, EEF1D, EEF1G, EEF2, EGR1, EIF1, EIF2A, EIF2S3, EIF3D, EIF3E, EIF3F, EIF3G, EIF3H, EIF3K, EIF3L, EIF3M, EIF4B, EIF4E, EIF4G2, EIF4H, EIF5, EIF5A, ELOB, ELOVL5, ELP1, EMP3, ENO1, ENPP3, ERGIC2, ERGIC3, ERH, ERICH1, ERN1, ERP29, ESYT1, ETFB, ETS2, EVL, FAM107B, FAM110A, FAM117A, FAM174C, FBL, FCER1A, FCGR2B, FCGR3A, FCMR, FCN1, FCRL6, FGD3, FGFBP2, FGFR1OP2, FGL2, FGR, FKBP11, FKBP1A, FLII, FLT3LG, FMNL1, FNDC3B, FOS, FOSL2, FOXN3, FOXO3, FOXP1, FRY, FTH1, FTL, FYN, GAB2, GAB3, GADD45B, GADD45GIP1, GAPDH, GATA2, GATA3, GBP2, GBP4, GBP5, GCSAML, GDI2, GDPD5, GIMAP1, GIMAP2, GIMAP4, GIMAP7, GK5, GLG1, GLIPR1, GLOD4, GLRX, GLUD1, GLUL, GMFG, GNAQ, GNAS, GNG10, GNLY, GOLGA7, GRAP2, GRINA, GRK2, GRN, GRSF1, GSAP, GSTK1, GSTP1, GTF3A, GYPC, GZMA, GZMB, GZMH, GZMM, H3-3B, HADHA, HAPSTR1, HCK, HCST, HDAC1, HDAC2, HDC, HDIP1, HEBP1, HIGD2A, HINT1, HIPK2, HK3, HLA-A, HLA-DMA, HLA-DMB, HLA-DPA1, HLA-DPB1, HLA-DQA1, HLA-DQB1, HLA-DRA, HLA-DRB1, HLA-DRB5, HLA-E, HLX, HMGN1, HMGN2, HMGN3, HNRNPA1, HNRNPDL, HNRNPF, HNRNPL, HOOK2, HOPX, HP1BP3, HPGD, HPRT1, HRH2, HSDL2, HSH2D, HSP90AB1, HSPA5, HSPA8, HSPB1, HSPD1, HSPE1, HYCC2, IAH1, ICAM2, ICAM3, ID2, IER5, IFI16, IFI30, IFITM1, IFITM2, IGBP1, IGFBP7, IGSF6, IKZF3, IL10RA, IL17RA, IL27RA, IL2RB, IL32, IL33R, IL3RA, IL6ST, IL7R, ILF3, ILK, IMPDH1, IMPDH2, INPP4B, INPP5A, INSIG1, INTS10, IQGAP1, IRF2BP2, IRF8, IRS2, ISG20, ITGA4, ITGAM, ITGAX, ITGB1, ITGB1BP1, ITGB2, ITGB8, ITK, ITM2B, JAK2, JMJD1C, JUN, JUNB, JUND, KANSL1, KCNA3, KDELR1, KDELR2, KIF21B, KIF2A, KIF5B, KLF10, KLF2, KLF5, KLF6, KLHDC2, KLRB1, KLRD1, KLRF1, KLRG1, KMT2A, KRT10, KRTCAP2, KTN1, LAIR2, LAMTOR1, LAPTM5, LAT2, LBH, LCK, LCP2, LDHA, LDHB, LDLR, LDLRAP1, LEF1, LENG8, LGALS1, LGALS2, LGALS3, LILRA5, LILRB1, LIMD2, LIME1, LIPA, LLPH, LMO4, LPCAT2, LPGAT1, LPP, LPXN, LRCH4, LRPPRC, LSM5, LSP1, LTA4H, LTB, LY6E, LY86, LY9, LYAR, LYSMD2, LYZ, M6PR, MADD, MAF, MAF1, MAFB, MAFF, MAL, MAML2, MAN2B1, MAP2K2, MAP3K1, MAP3K3, MAP3K8, MAP4K4, MAPK14, MAPKAPK2, MAPRE2, MARCHF1, MATK, MAX, MBOAT7, MCOLN1, MCUB, MDH2, MED13L, MEF2A, MEF2C, METTL17, METTL9, MEX3C, MGAT4A, MGMT, MGST3, MIF, MLF2, MMP25, MPEG1, MPG, MPP1, MRPL10, MRPL11, MRPL9, MRPS21, MRPS7, MS4A2, MS4A3, MS4A7, MSI2, MT-ATP6, MT-CO1, MT-CO2, MT-CO3, MT-CYB, MT-ND1, MT-ND2, MT-ND3, MT-ND4, MT-ND4L, MT-ND5, MT-ND6, MT2A, MTFP1, MTSS1, MVP, MXD1, MXD4, MYADM, MYDGF, MYG1, MYH9, MYL12A, MYL6, MYO15B, MYO1F, MYO9B, NAAA, NACA, NAMPT, NAP1L1, NCBP2, NCF1, NCF4, NCOR1, NCR3, NDUFA13, NDUFA3, NDUFA6, NDUFAF3, NDUFB1, NDUFS3, NDUFV2, NECAP2, NELL2, NFATC2, NFE2, NFIL3, NFKBIA, NIFK, NINJ1, NIPBL, NKG7, NLK, NLRC5, NME2, NOB1, NOL7, NOP53, NOP58, NOSIP, NOTCH1, NPM1, NR4A1, NR4A2, NRROS, NSA2, NT5DC1, NUCLEOLIN, NUTF2, OCIAD2, OGA, OLA1, OSBPL1A, OSGIN2, OSM, OXA1L, OXNAD1, PABPC1, PAG1, PALLD, PAPSS1, PARK7, PAXX, PCBP2, PCSK7, PDE3B, PDE4B, PDHB, PDIA6, PDLIM5, PDLIM7, PEBP1, PFN1, PGAM1, PGD, PGK1, PHB2, PHF12, PHPT1, PIAS1, PIK3IP1, PIM1, PIM2, PIM3, PKM, PLAAT3, PLAAT4, PLAC8, PLBD1, PLD3, PLEK, PLEKHA2, PLSCR3, PNN, PNPLA6, PNRC1, PNRC2, POLE4, POLR1D, POLR2E, POLR2L, POP5, POU2F2, PPA1, PPBP, PPDPF, PPIA, PPIB, PPP1CC, PPP1R18, PPP1R9B, PPP2R5A, PPP3CC, PPP4R3B, PPT1, PRDM1, PRDX1, PRDX2, PRDX6, PRELID1, PREX1, PRF1, PRKCB, PRKCD, PRKCH, PRKX, PRMT1, PRMT2, PRNP, PRPF38B, PRPF40A, PRPF8, PRSS23, PSAP, PSMA3, PSMA5, PSMA6, PSMB10, PSMB2, PSMB8, PSMC3, PSMD9, PSME1, PSME2, PSTPIP2, PTGER3, PTGER4, PTGES3, PTMS, PTP4A2, PTPN4, PTPRC, PTPRCAP, PWP1, PYCARD, PYHIN1, PYURF, RAB11B, RAB1B, RAB27A, RAB31, RAB32, RAB37, RAB6A, RABGAP1L, RAC2, RACK1, RALGAPA1, RALY, RAN, RAP1B, RASA2, RASSF2, RASSF4, RASSF5, RBBP4, RBIS, RBKS, RBM3, RBX1, RCAN3, RCC1, RCN2, REXO5, RFLNB, RGCC, RGS10, RGS2, RHBDD2, RHEX, RHOA, RHOC, RHOF, RIPOR2, RNASEH2B, RNASET2, RNF10, RNF126, RNF149, RNF19B, RNF24, RNF7, RNH1, RNPEPL1, RORA, RPA2, RPA3, RPL10, RPL10A, RPL11, RPL12, RPL13, RPL13A, RPL14, RPL15, RPL17, RPL18, RPL18A, RPL19, RPL21, RPL22, RPL22L1, RPL23, RPL23A, RPL24, RPL26, RPL27, RPL27A, RPL28, RPL29, RPL3, RPL30, RPL31, RPL32, RPL34, RPL35, RPL35A, RPL36, RPL36A, RPL37, RPL37A, RPL39, RPL4, RPL5, RPL6, RPL7, RPL7A, RPL8, RPLP0, RPLP1, RPLP2, RPS10, RPS12, RPS13, RPS14, RPS15, RPS15A, RPS16, RPS18, RPS19, RPS2, RPS21, RPS23, RPS24, RPS25, RPS26, RPS27, RPS27A, RPS28, RPS29, RPS3, RPS3A, RPS4X, RPS4Y1, RPS5, RPS6, RPS6KA3, RPS7, RPS8, RPS9, RPSA, RRP1B, RSBN1L, RSF1, RSL1D1, RSRP1, RSU1, RTN4, RUNX1, RUNX3, S100A10, S100A11, S100A12, S100A4, S100A6, S100A8, S100A9, S1PR5, SAMD3, SAMHD1, SAMSN1, SARAF, SARNP, SAT1, SCAND1, SCCPDH, SCGB3A2, SCML4, SCP2, SCPEP1, SDAD1, SDHA, SDHAF2, SDHD, SEC61G, SELENOK, SELENOW, SENP7, SEPTIN1, SERBP1, SERPINA1, SERPINB1, SERTAD1, SETX, SF3A1, SF3A2, SFXN1, SH2D2A, SH3BGRL3, SHISA5, SKAP1, SLA, SLA2, SLC10A3, SLC11A1, SLC18A2, SLC20A1, SLC25A3, SLC25A37, SLC25A5, SLC25A6, SLC2A6, SLC38A1, SLC3A2, SLC44A2, SLC45A3, SLC71A1, SLC7A7, SLCO3A1, SMDT1, SNRNP40, SNRPA, SNRPA1, SNRPB, SNRPB2, SNRPC, SNRPD1, SNRPD2, SNRPE, SNRPF, SNU13, SOCS1, SOCS2, SOD1, SORL1, SP140, SPECC1, SPOCK2, SPON2, SQOR, SQSTM1, SRGN, SRP14, SRP9, SRSF11, SRSF2, SRSF4, SRSF7, SRSF8, SS18L2, SSB, SSBP1, SSR2, SSU72, ST13, STARD4, STAT1, STAT3, STAT4, STAT5B, STAT6, STK10, STK17B, STMP1, STOM, STT3B, STX11, STX3, STXBP5, SUB1, SUCLG2, SULF2, SUMF2, SUMO2, SUMO3, SUPT5H, SVIL, SYNE1, SYNE2, SYNGR2, SYTL3, TAF11, TAF1D, TAF7, TAFA2, TAX1BP1, TBC1D1, TBCA, TC2N, TCERG1, TCF7, TCIRG1, TCN1, TECR, TESC, TEX30, TGFB1, TGFBI, THEMIS2, THRAP3, TIAL1, TKT, TLE4, TLR4, TMBIM1, TMCO1, TMED3, TMEM109, TMEM131L, TMEM154, TMEM164, TMEM176B, TMEM219, TMEM243, TMEM35B, TMSB4X, TMX1, TNFAIP3, TNFRSF14, TNFRSF1A, TNFRSF1B, TNFSF10, TNFSF13B, TNIP1, TOMM20, TOMM22, TOMM7, TP53INP1, TPD52, TPP1, TPR, TRABD, TRABD2A, TRIM33, TRIM8, TSC22D3, TSNAX, TTC3, TTC38, TTC39C, TUBA1B, TUBB, TXN, TXN2, TYROBP, UBA2, UBAC2, UBALD2, UBC, UBE2B, UBE2D1, UBE2D2, UBE2L6, UBE2N, UBE2V1, UBL7, UBXN1, UBXN11, UCP2, UFC1, UFM1, UGP2, UIMC1, UQCRB, UQCRH, UQCRQ, USF2, USP15, UXT, VAMP2, VAMP5, VCAN, VDAC1, VDAC2, VDAC3, VIM, VMP1, VPS51, WARS1, WDR26, XAF1, XPA, XPO6, XRCC6, YARS1, YBX1, YPEL3, YPEL5, YWHAQ, ZAP70, ZBED11, ZFP36, ZFP36L1, ZFP36L2, ZNF331, ZNHIT3, ZYX
